Paper: PMC10272383
Source: Rummagene, which extracts columns of genes from supplementary tables. Genes are given as human symbols even where the study used another organism, and not in the table's order.

Column: fcell-11-1192937.nxml--Targets
Caption: several studies (Huang et al., 2013; Liu et al., 2022; Song et al., 2022) (**Table 1**)  Role of miRNAs carried by sEVs in the progression of urological tumorsE-Cadherin, N-Cadherin, VimentinJunBERFRNF43BTG2EGFRPTENYAPFOXO3HuRNot yet researchedTIMP2GSK3βSIRT2DAP10CD96, PRF1ERp44GREM2p53MLH1
Genes (12): BTG2 EGFR ERF FOXO3 GREM2 HCST MLH1 PTEN RNF43 SIRT2 TIMP2 YAP1

Column: fcell-11-1192937.pdf-1-Targets
Genes (10): BTG2 EGFR ERF FOXO3 HCST PTEN RNF43 SIRT2 TIMP2 YAP1
